Paper: PMC12153387
Gene lists read by software from the paper's tables and supplementary files (Rummagene). Names were converted to human gene symbols, whatever the organism studied; row order is not kept.

Column: KEPI_20_2511553.nxml-Table_2-Nearest_geneb
Genes (8): ZC3H18, MED13, PRDM16, ARPP21, CCDC42, HLA-DPA1, CHAMP1, JAG2
